Paper: PMC7846877
Gene lists read by software from the paper's tables and supplementary files (Rummagene). Names were converted to human gene symbols, whatever the organism studied; row order is not kept.

Column: ott-14-667.nxml--Protein
Caption: based on text mining (Figure 4B). AZIN2 Interactors with experimental evidence are listed in **Table 2**  AZIN2-Interacting Proteins and Their DescriptionCORO7DDX11LRIF1OAZ1OAZ2OAZ3PRAMEPSMC5SMARCAL1SMG8TLN1TPD52L1
Genes (12): CORO7, DDX11, LRIF1, OAZ1, OAZ2, OAZ3, PRAME, PSMC5, SMARCAL1, SMG8, TLN1, TPD52L1
